Paper: PMC11216932
Source: Rummagene, which extracts columns of genes from supplementary tables. Genes are given as human symbols even where the study used another organism, and not in the table's order.

Column: FEB4-14-1192.nxml-Table_1-Gene_name
Genes (5): CDH6, CXCL12, PROM1, RPS9, VEGFA
